Paper: PMC5270613
Gene lists read by software from the paper's tables and supplementary files (Rummagene). Names were converted to human gene symbols, whatever the organism studied; row order is not kept.

Column: v1.xml-Table_1-Gene
Genes (5): CNR1 OPRM1 ADH4 PDYN GABRA2
